Paper: PMC4675814
Source: Rummagene, which extracts columns of genes from supplementary tables. Genes are given as human symbols even where the study used another organism, and not in the table's order.

Column: main.nxml--Target
Caption: have inhibited or activated other proteins25, 26. Information on the targets is listed in **Table 1**  Proposed curcumin targetsPOLBPOLIPOLKPPARDRORCRXRASMAD3SNCATARDBPTDP1THRBTLR9TP53TSG101TSHRUSP1VDR
Genes (20): ABCG2, AHR, AKT1, ALDH1A1, ALOX12, ALOX15, ALOX15B, ALPG, ALPI, ALPL, APOBEC3F, APOBEC3G, CASP3, CCND1, HMOX1, JUN, MMP9, PPARG, PTGS2, STAT3

Column: main.nxml--Target_1
Genes (20): AR, ATAD5, BACE1, BAZ2B, BRCA1, CASP1, CASP7, CYP3A4, EHMT2, ERG, ESR1, FEN1, GAA, GBA1, GLS, GMNN, GNAS, HBB, HIF1A, HPGD

Column: main.nxml--Target_2
Genes (19): HSD17B10, HSPA5, HTT, IDH1, KCNH2, KDM4A, KDM4E, KMT2A, LMNA, MAPK1, MAPT, MBNL1, NFE2L2, NFKB1, NPSR1, NR1H4, NR3C1, PIN1, PKM

Column: main.nxml--Target_3
Genes (17): POLB, POLI, POLK, PPARD, RORC, RXRA, SMAD3, SNCA, TARDBP, TDP1, THRB, TLR9, TP53, TSG101, TSHR, USP1, VDR
